Paper: PMC11437185
Gene lists read by software from the paper's tables and supplementary files (Rummagene). Names were converted to human gene symbols, whatever the organism studied; row order is not kept.

Column: 41467_2024_50986_MOESM1_ESM.pdf-1-Gene
Genes (11): HOXA9, TRIM25, MOB1A, KDM1B, TP53INP2, ALDH3A1, SPINK1, MECOM, SORT1, LMNB1, RAB23

Column: 41467_2024_50986_MOESM4_ESM.xlsx-HDSP-IP-MS-Gene_names
Genes (352): HMGA2, XRCC5, ACTG1, S100A10, FLII, RPL35A, GAPDH, LRPPRC, RPS23, MYL6, GPI, TRAP1, LRRFIP2, TFCP2, ARID3A, PSPC1, EEF1D, SRSF3, MYH10, PDIA6, RPS11, RPS9, SHROOM3, RPS17, RPS7, RPL13, SQOR, RBMX, AGR2, SRP14, LMNA, ATAD3B, RPL21, RPL38, HELZ, RPS3A, FXR1, ACTL6A, SF3B3, TWF1, DNAH5, HNF1B, HADHA, URB1, CAPZB, SPECC1L, PHB1, TOP1, RPL29, HSPD1, LIMCH1, HNRNPM, AP2A1, PURB, MTDH, TRIP13, HNRNPA1, IGF2BP3, ACTN4, TPM4, HSPA6, HNRNPK, ELAVL1, PKM, PHGDH, RPA2, ETFA, SLC25A3, CAPG, ZNFX1, HNRNPD, NPM3, DDX6, RUVBL2, PLEC, IGF2BP2, HNRNPA2B1, LIMA1, FUS, ERH, PABPC4, ALDH3A1, MYO1B, LRRC59, THRAP3, SSRP1, EXOSC3, SNRPD3, RPL12, RPS2, HSPA5, HNRNPC, CAPZA2, HSP90AB1, HNRNPR, YWHAZ, CLTC, EZR, HMGA1, ANXA5, ATP5F1A, FBXO30, SNX9, NUCLEOLIN, DHX15, DSP, CHD1L, RPS3, FCRL2, MCM5, ATAD3A, RBBP4, MYO1E, MYH14, SYNCRIP, DLST, RPL9, H4C1, SRSF9, TFRC, MT-CO2, TUFM, PICALM, KCTD5, CAT, LMO7, RPL7A, TKT, RBM14, RPS13, POLB, RPL28, DHX9, EIF2S1, MYO5C, SKA1, HNRNPH3, PTBP1, RPL22, YWHAE, JUP, NFATC2, HSPB1, RCC2, TMPO, SLC25A11, RPL7, LEMD2, UBP1, DSC3, DSG1, ZC3HAV1, RPS24, RPN2, PIPOX, SFPQ, FXR2, LIG3, UQCRC2, HNRNPA3, IGF2BP1, MYO1D, SYT9, RPA1, ALB, DDX1, LMNB2, RUVBL1, RALY, LDHA, SF3B2, PRKDC, RPS15, ALYREF, RPL19, RBM10, ATP5F1B, MYO6, HLTF, NACA, CLINT1, TOP2A, CCAR1, SMCHD1, DDX21, HSD17B12, TRIM21, KCTD2, MACROH2A1, SERBP1, SKA3, RPL24, UPF1, HNRNPF, FAU, PHB2, RPS14, MAGT1, RPS5, HNRNPAB, SPTAN1, RPS15A, RPL30, PRDX1, IMPDH2, G3BP2, SRGAP1, DOCK7, GOT2, EEF2, CSRP1, ASS1, LDHB, NPM1, SRSF7, PCBP1, PGK1, TPM3, RPL23A, MYO1C, RACK1, XRCC6, DBN1, LMNB1, TOP2B, KHDRBS1, GSTP1, DR1, MAP4, MECOM, RPS25, YBX1, API5, ENO1, EIF4A3, ALDOA, TMOD3, RPL23, LRCH3, PPIB, RPL5, PDIA3, TAF15, PKP2, RBM4, HSP90AA1, BAG2, DDX17, CALML5, SSBP1, SUPT16H, DSC1, HNRNPL, RPL18A, LRRC47, RPL27, RPS6, EMD, HNRNPU, CPT1A, MYL9, TFAM, TJP2, CAPZA1, WDR5, RBM39, RPN1, BANF1, RPL4, SRSF1, SPTBN1, RPL11, NSUN2, CPAMD8, RPL35, HSP90B1, HNRNPUL1, IMMT, RPSA, RPS8, G3BP1, RPL31, TJP1, MAT2A, XRCC1, HRNR, DDX50, RPS18, LACTB, RPL6, SQSTM1, AP2M1, EXOC5, DCD, FBL, ANXA1, EEF1G, VRK2, RPL32, TRIM28, PURA, P4HB, SNX33, VDAC2, RPL8, TPM1, RPL27A, CPSF6, HSPA9, CHAF1B, RPL18, PYGB, KPNB1, RPL34, ILF2, PABPC1, RPS19, VIM, RAN, CEBPD, EIF2S2, GRHL2, NONO, SLC25A5, PCNA, RPL14, CPSF7, PFKP, PPIA, SELENOK, DDX5, HSPA8, WDR62, CAPRIN1, PNKP, LAD1, RPL3, RPS4X, NFATC1, PRSS3, PARP1, RPL15, KPNA2, RPS29, HNRNPA0, SRSF2, RPS20, RPL10A, CCT8, RPS16, RPA3, MYH9

Column: 41467_2024_50986_MOESM4_ESM.xlsx-MECOM-IP-MS-Gene_names
Genes (1400): SYMPK, BRD2, CWF19L1, GFM2, HSPA4, PDXDC1, RPL6, LARP1, DUSP9, ATP5F1C, RPS3, CSTF2, ARHGAP1, RPL14, YBX3, NLN, UNC45A, CWC22, H4C1, EXOSC9, NELFB, PDE12, CTBP2, FEN1, HADHA, HNRNPA0, BCLAF1, PNPT1, PMPCB, DIS3, SRSF2, SMCHD1, TRIM65, PNPLA6, DBN1, PAIP1, FAF2, CPNE3, EXOC7, DYNC1H1, CCDC97, RPL21, SEC31A, PA2G4, PLD3, SCAMP2, EFTUD2, PPP2R5C, TMX4, CTTN, NUP42, CDH2, RDX, SCAMP3, TUBB4B, NDRG3, PPOX, IPO4, LMNB1, DDX5, HACD2, RNMT, YWHAQ, NCDN, GMPS, MYO1B, HP1BP3, HSPA5, ISYNA1, CCDC47, TMX1, FAM114A2, SLC4A1AP, RMDN3, ARMC6, DARS1, USP14, THOC1, PLIN2, BAK1, WBP11, DDX52, PLS1, IRS4, EEF1A2, NVL, TUBB4A, RAB10, GLB1, ATP6V1A, VRK1, SUZ12, HSPA9, NAP1L1, SRP68, PUM3, IRF2BPL, ORC2, MYH9, HNRNPR, PUS7, SPTAN1, SRPK1, LAMP2, LIN28B, VPS4A, SMC1A, MSN, HOMER1, GEMIN5, NUDCD3, NOP9, RACK1, PAXBP1, NUP155, PSMD12, RBM15, CWC27, YTHDF3, PRPF40A, NRF1, SART3, PAICS, CLCC1, PDIA6, YTHDF2, NXF1, PUF60, IGF2BP2, UBA3, ATIC, SRSF11, YME1L1, THUMPD1, GBA1, SUPT6H, PREP, SSB, PTBP2, EIF3F, PNN, LMNA, CYB5B, PPME1, RPL19, XPO5, CLPX, VCL, DPP3, ACLY, UBR7, RPL24, ALDH1A2, PPIL4, SRSF7, CUL4B, PSMC4, INCENP, SRSF6, RARS1, MED1, DBT, U2SURP, CKB, ADPGK, OSBPL8, AIFM1, HSPB1, HBB, LAMP1, THOC2, HSD17B4, OLA1, CTNNA1, EEF1D, PLIN3, RPL30, KCTD12, NMT1, LRRC40, DHX36, P4HB, NPM1, NSUN2, ZNF622, UBE2Q1, ASCC2, PI4K2A, KIFBP, HARS1, CDK5RAP3, SFN, PYCR2, CTPS2, MBNL1, CCNB1, NDUFS8, RPL8, ALDOC, UGGT1, MCM5, PHB1, SARM1, PTBP1, NUP58, KIF5B, MAD1L1, DNAJA1, RAP1GDS1, SERPINB3, IKBIP, LIG3, CDC5L, RAVER1, SNRNP27, CCDC85C, EIF4G2, WDR12, PFAS, COLGALT1, PPID, MECOM, FXR2, PNKP, PCK2, GAA, YWHAZ, AP1G1, PPP4R3A, COPG2, KCTD9, LDHB, POLD3, ATP1B3, ACOX1, RNPS1, LEMD2, CKAP5, OSBPL1A, FKBP4, GPD2, IRGQ, RABEP1, KIN, WDR26, RBBP7, MAPK3, PRC1, ARHGEF7, EIF3A, TSLIG3A, PIK3R2, PDS5B, TTLL12, RPS25, SLC43A2, SYNGR1, RAB7A, PPP3CA, SRP54, NUP93, ANAPC7, NUP50, RPL18, RPA1, ARFIP1, EIF4B, CLTC, ARCN1, ZC3HAV1, TDP2, ZW10, SUPV3L1, SPTLC1, SF3A1, PRCP, TRIP13, SYNE1, CRTAP, LARS2, ASH2L, GAPDH, PRMT1, CTNND1, SEPTIN7, ZNHIT2, ANGEL2, TEX264, GFM1, HEXA, COPG1, NEFM, CHMP6, TLN1, TCP1, CNOT10, GLS, HECTD3, RPS15, ERP44, NCLN, GHDC, MARCKSL1, ELAC2, MCM7, TTC1, KTN1, SRP72, RBM8A, ATG5, RRM1, LAS1L, CEP97, DIAPH1, SF3A2, PYGB, AKT1S1, DHX38, GNS, CAND2, DSC3, TFRC, COASY, RIOX2, POLR3C, ACTR3, NXN, ERO1A, SF3A3, NUP54, FUCA1, DDX17, KPNA4, CPVL, PLS3, NUP153, PDCD6IP, MEAK7, RBM39, TPP1, RPL35, DCP1A, LDHA, OGT, UAP1, DLST, STAMBP, POLR2B, LASP1, UPF1, EIF3L, GLA, LRRC1, BCKDHA, PDCD2L, BLMH, FH, USO1, UBA2, TTC4, ARFGAP2, TPP2, NOC4L, RPL11, TMED1, SNX27, PPAT, SNX2, PSMC6, NAF1, CAPN1, CSK, CPNE1, ALDH18A1, NOC2L, RRP1B, SMARCD1, MCMBP, LRRC59, CUL3, SHROOM3, FLII, ABHD12, RRP12, PSMC1, LMNB2, FUBP1, DNPEP, RBBP4, PAK2, PYGL, XPO7, U2AF1, MAGED2, MAP4, LGALS7, FXR1, SPART, BCL2L13, MSH2, LONP1, VPS33B, IQGAP1, GRWD1, ELAVL1, REXO4, TPR, DDOST, CELF1, ADD1, CPSF2, WTAP, GIGYF2, KARS1, ATP5PB, LRPPRC, MYLK, SCFD1, DNM1L, TRAP1, NAMPT, DLG3, DDX39A, RBM42, PRR9, PRDX3, RPL15, CLTA, MRE11, ORC3, FTSJ3, KIF23, CPSF7, TPM3, EPHX1, NUP98, NUDC, RO60, XPO1, AGK, RRP8, DPYSL4, PHAX, STXBP2, CEP41, NUDT5, FLAD1, TRIM28, UTP18, GBF1, IMMT, CSE1L, SHTN1, EIF2A, PRDX1, M6PR, DSG2, DYNC1I2, SNX4, YY1AP1, SRPRA, UGP2, CAP1, PLOD3, LARS1, HNRNPM, ELP3, ACADM, CFDP1, KIF3A, HCFC1, ALYREF, EIF4A2, NAP1L4, CCAR2, SLC1A5, MSH3, DRAP1, GLMN, RWDD1, SF3B2, MYBBP1A, PROCR, XPNPEP1, UQCRC2, CAVIN3, IRF2BP2, CHMP4B, TNPO1, GANAB, DRG1, EHD3, MTHFD1L, PRIM1, IPO8, IFIT5, BSDC1, HNRNPK, SNX1, RPL7, WARS1, PUM1, SEPTIN8, STOML2, GPT2, PRRC1, H1-3, PEX14, EPRS1, HSPH1, PLEC, KHSRP, MLEC, ANXA7, ETFDH, EPB41L2, PPP1R7, FTO, LSS, PHGDH, UBP1, RAD23A, U2AF2, GTF2I, ACO2, FARSA, HNRNPH2, TXLNG, METAP2, CTNNBL1, FBXO7, RPS24, PLOD1, PSMC3, MAT2A, GCN1, JUN, DDX59, TUFM, PHF6, CPT2, ARG1, TSG101, SUN2, SAFB, TEX10, PCNA, MDH1, GOT2, VPS51, RAB2A, POGLUT3, SERPINH1, ATP6V1H, IPO9, PDHX, AP2A2, PIGT, TMEM43, ATP5F1A, MYO1C, DNAJC10, PRORP, TRMT11, PSMD7, BPNT1, FUBP3, SMC6, PARG, GCFC2, S100A8, TOMM70, QRICH1, LANCL2, INTS5, RTN4, CANX, RAB1B, PRMT5, SCRN3, WBP2, PSMD2, ARHGAP19, PRKAA2, EXOSC10, ZNF207, RPS6KA3, CCT4, RNF20, IDE, PPP6R3, EIF5, ACTN1, NUP205, DNPH1, TCOF1, AMOT, SYAP1, IGF2BP3, PAPSS1, TMOD3, TMX3, NOP56, ABCF2, SEPTIN9, TP53, ATL2, KIFC1, SNRPD3, USP5, HSPA2, STX12, XRN2, SERBP1, SMPDL3B, PGD, STAG2, NCOA5, NCAPD2, LPCAT1, CNOT1, CORO1C, ACAD9, PSMC5, DPYSL5, NCSTN, GABPA, OTULIN, PABPC4, HS2ST1, XPOT, HK1, HYCC1, FAM50A, HSP90AA1, TMPO, C9orf72, PRPF8, XRCC5, AGL, TXNRD1, ABRAXAS2, TAF6L, DDI2, EDC4, API5, ENAH, ALDH1L2, PCNP, SUCLG2, LARP4B, RPN1, STIP1, GLYR1, NSDHL, SPICE1, PSAT1, HMGCS1, LTA4H, LUC7L, NUMA1, COL17A1, PCBP1, CLPB, MARS2, HNRNPH1, IPO7, STRN, RUVBL1, APPL1, CARHSP1, TAF15, STRBP, XRCC6, USP7, TRA2A, MTHFD1, SAMM50, DBNL, PKM, ANKHD1, H1-2, TERF2IP, NUP62, WDR43, GOLGA6L10, UBQLN2, NCAPG, TSR1, DSG1, EIF3B, PABPC1, C1orf52, AP2B1, CAND1, LUC7L3, RPN2, DLD, SMG9, CCT3, SEPHS2, EIF3D, EIF2S2, IK, HADHB, FLOT2, ATXN2L, SRSF4, C11orf98, FDXR, UMPS, DARS2, B4GALT5, IDH2, VAT1, GBX2, AAAS, SNRPE, PSMC2, TARS2, H1-10, ACTN4, PM20D2, GXYLT1, NOP58, SMARCD2, HSPA4L, MDH2, CHST8, FASTKD4, ILF2, CA8, ATAD3B, SNRNP70, RANGAP1, KPNA1, PLOD2, PPM1G, ACSF3, ZC3H15, EXD2, RARS2, RAD18, ACTR1B, HNRNPAB, FAM91A1, RELCH, SCLY, PDIA4, GRSF1, HNRNPA3, CSDE1, CDSN, ABCF1, PAF1, HDAC1, G6PD, HNRNPU, P4HA2, CALR, CBS, SLC25A3, LDHC, IST1, ZC3H14, THOP1, TRMT5, DPYSL2, GOLGA2, ALDH2, TUBGCP2, TBL1XR1, DDX50, HDLBP, POLR3A, TMEM214, NRBP1, FASN, RPL3, NSFL1C, IGF2BP1, CD2BP2, CA2, ZFR, HNRNPA1, SMARCA5, DCTN1, EPN3, PABPN1, MCM6, SNX6, POLA2, DNAJC2, SS18, AHSA1, RPL13, NUFIP2, ATP5F1B, SHMT2, EIF4A3, FUS, SLC25A12, GPKOW, FAU, RABGEF1, HACL1, HSPA13, ALDOA, MTREX, STAT1, AKAP8, SSR1, RPS16, NT5DC1, HAUS3, DDX21, TOMM22, ALDH3A2, PICALM, COPS2, TBC1D15, SMARCC1, ME2, OGFOD1, RBM25, PRPF19, POGLUT1, RBM12, DAZAP1, SUMO1, CCDC6, EMD, TFG, RILPL1, PGM2, IPO5, TBCE, DCD, HDGF, MOGS, HNRNPD, PCYOX1L, ALDH9A1, CSTF3, ADAR, IDH1, DDRGK1, OSBP, ACBD3, MCM3, CDC37, SPAST, PACSIN2, UBA5, RPL27, SHMT1, NUSAP1, SCRN1, HNRNPDL, PSIP1, UBQLN1, DDX1, CNOT2, SF3B3, ALDH5A1, VPS35, SNX9, EEF1G, CD99, RFC1, FGA, CHAF1B, EDC3, TKT, HSPA8, PARP1, SWAP70, SAAL1, DNMT1, FBL, PIP4K2C, RPS2, RACGAP1, BSG, RBM14, CNDP2, DNAAF5, PRIM2, GSK3A, DYNC1LI1, FARSB, DHX30, PCYOX1, WASF1, POLR2A, IARS1, PSMD4, ZNF787, TIMM44, RPL28, RRP1, RUVBL2, NOC3L, YWHAE, TUBB, TTI2, TRIM33, DDX27, LETM1, RCC2, DBR1, UBAP2L, SRSF3, ILF3, H1-0, NACA, CTBP1, PTCD3, TAB1, CALU, BRAT1, PITRM1, ECSIT, PDIA3, KHDRBS1, FABP5, UBTF, LYAR, DNAJC7, EXOC2, ZNF326, NISCH, IRAK1, RSL1D1, CYB5R3, EIF2B3, UTS2, PPM1F, GTF2E1, STAU1, ALCAM, AP1B1, EPS15L1, JMJD6, TCERG1, ALDH16A1, DENR, TOE1, NHERF1, SEC63, ACTR1A, FLNB, FSCN1, ATG4B, HRNR, BCAP31, GPI, ERGIC3, CCAR1, CAD, CTPS1, SQOR, GDI1, SRRT, DHX9, CARS2, CMAS, NIBAN2, TMEM192, TCF25, NDUFS2, KPNA3, SLC25A13, PES1, AGPS, PARVA, LARP7, EIF3E, PRPSAP2, SEC22B, VCP, RPS20, XYLB, TMEM109, EIF5B, TARS1, KDM1B, RBM17, KPNA2, HSDL2, SYNGR2, NAA15, ATL3, PAFAH1B2, MMUT, PRPF31, DHTKD1, AARS2, ALDH1B1, IRF2BP1, PTPN11, AATF, DCTN4, SARS2, KLRG2, DDX18, USP10, ALDH7A1, CAPRIN1, TRMT10C, ARID3B, CSTF2T, RPL10A, PPHLN1, NUP85, MRGBP, PRKCSH, PPP1R8, DNAJC11, PRPF4, HGS, CDC123, SOD1, HNRNPF, MCM4, LY6D, MTA2, UBA6, RAN, MYH10, TRIP4, NUP43, EIF2B4, RBM12B, MAP2K2, IPO11, ENO1, SYNCRIP, SMC2, SLC25A11, YBX1, ATP5PO, MRPL37, IARS2, ACTL6A, RTN3, DDX46, SMPD4, ALB, NEDD8, PFKP, DSC1, KRR1, OAT, GATAD2A, GDPGP1, CCT6A, CCT7, SF3B4, G3BP1, TRA2B, DHX15, CARS1, PPP5C, RAD50, HELLS, PDCD2, FKBP5, NONO, NDUFS1, BYSL, MYO1D, DDX23, VDAC2, RIC8A, PPP1R12A, NUP107, CLGN, PRMT3, CAT, ACAT1, POLD2, PEPD, CUL1, GSS, PDE7A, NPEPPS, PSPC1, DHX16, RPL4, BCAT1, MAVS, TOM1, RBM22, EIF2AK2, PGM1, AFG3L2, SMARCE1, LAMB1, AP3B1, LAP3, RTTN, RBM10, ELOA, SPTBN1, CCDC50, NELFA, CPSF6, RRP9, RBM28, UGDH, GTF2F1, RPS19, PSMD3, PFN1, CS, HAT1, PGRMC1, OXSR1, RAD23B, CD276, PALLD, SF3B1, GATAD2B, SRPK2, VASP, ZPR1, ADSL, NUCLEOLIN, ADRM1, PMPCA, LUC7L2, COPA, SNX5, GTPBP4, DSN1, COPS3, YARS1, EZR, HDAC2, MEPCE, MTDH, CALML5, KIF2A, XRCC1, PCCB, DCTN2, RPSA, CYP51A1, HGH1, HSPA14, SBSN, LMAN1, CDC73, PATL1, EIF3G, FAF1, PRKAR2A, NCAPH, MATR3, NOP14, KIF22, PGRMC2, SART1, SLC3A2, SRSF5, BRIX1, SSRP1, FOXK1, AP2A1, TES, SEC24C, PRCC, ARIH2, DNAJA2, RBM26, RPS13, RCN1, RTCB, EHD1, GTPBP1, DPF2, DDX47, GTPBP3, GNL1, ORC5, OXCT1, ATG3, ACIN1, CKAP4, B4GAT1, TOP1, GDI2, RCC1, ITGB1, SEC23A, UBA1, PIGS, CALD1, GLO1, VARS1, VAPA, MCCC2, PPP2R1A, GART, ACADVL, USP39, P4HA1, COPB1, NSF, SMC3, RCN2, CCT2, NCBP1, UQCRC1, RSRC2, COQ8A, NPLOC4, ALDH6A1, TERF2, PGK1, TIMM50, PDCD4, XPNPEP3, NMD3, GNL3, GTF3C2, RPS8, MED24, TUBA4A, NUP133, OGFR, FIP1L1, PRPF38B, CLINT1, ANXA6, GLDC, STAM, NOL6, ILK, FLG2, KATNAL2, TRMT6, NAE1, CXADR, PGAM5, TSLIG3B, FOXRED1, HNRNPUL1, TIPE1, TUBB6, PPP4R2, EEF2, TOR1AIP1, NOP2, HSPD1, RPL29, LSM14A, PITPNA, ATXN10, WASF2, SLC25A24, FLNA, PLK1, VPS45, ACO1, TUBB3, PDAP1, CAVIN1, EWSR1, PRPF6, HSP90B1, SMU1, PRDX6, PHB2, CSTA, EIF4G1, NFYA, RNH1, GFPT1, NDRG1, KATNA1, SREK1, CKAP2, CNOT11, NEB, SIL1, VPS4B, RPL13A, DEK, SNW1, FMR1, NAT10, GPS1, DDX39B, ANXA11, BLOC1S3, ZYX, PRKDC, ADSS2, NFS1, SDHA, PDS5A, RRS1, VTA1, TF, NAA25, DLAT, IMPDH2, GSR, KPNB1, MCM2, FLG, UBAP2, SF1, PSMD1, MAP2K7, DTNBP1, TXNDC5, RPAP3, NASP, CPSF3, ATAD3A, MARCKS, ANXA5, BUB3, ESYT1, DSP, TNPO3, RPS7, HTATSF1, FKBP10, FBXL18, CCT8, PTPN1, C1orf35, WDR1, HUWE1, HNRNPL, HYOU1, JUP, THRAP3, NUP88, METTL16, STK4, TCP11L1, FKBP8, TRIM38, NOL11, QSOX2, AZGP1, ZC3H11A, LRRC47, SMARCC2, CCT5, HSP90AB1, CUL5, SCARB2, TNPO2, DNM2, PDIA5, INA, SH3GL1, SND1, INTS3, UFL1, POR, NARS1, SAMHD1, MYH14, TRUB1, TRIM25, CD2AP, CZIB, TXLNA, CSTF1, RNPEP, DDX6, RANBP3, G3BP2, AARS1, TBCD, ARIH1, NDUFB6, RPS17, SFPQ, ETF1, IMPDH1, OCIAD2, PSMD11, ERO1B, PELP1, PUS1, MRI1, ZRANB2, PGM3, AHCY, CAPN2, PPIB, C17orf75

Column: 41467_2024_50986_MOESM4_ESM.xlsx-HDSP-KD-RNAseq-Gene_Symbol
Genes (134): ACTL8, IFITM1, TPM4, IFI44, USP18, CDK14, GANAB, KLF2, SPNS2, XAF1, NR1D2, EMC6, ZNF616, HBEGF, MESD, HSPB3, TXNIP, RAB23, CSDC2, FOSB, RHAG, CD70, SERPINB5, IFT27, CASKIN1, MKNK2, C15orf62, LRRC38, OAS2, CD177, PGBD5, ALDH3A1, CHST14, MOB1A, OGFR, ISG15, IFI44L, LMTK3, FRG2C, IRF7, RGS19, SEMA7A, MX2, LGALS9, GRB10, ARVCF, NEK7, AGT, KCNH1, SORT1, ABCC8, TMEM216, CGB2, ZNF860, CHRM4, CCL26, ADGRL1, LPCAT1, VPS37D, IL33R, PDCD1LG2, ZBTB32, RGPD1, CD274, PLA1A, ARRDC4, SLC7A2, CNIH2, SPINK1, P2RX6, PIK3IP1, SYCE2, INHBA, FUT4, DOCK11, LMNB1, NPIPA3, LAMP3, PDE8A, GDF15, MX1, CSAG2, CASP7, GRHPR, DIO2, PTHLH, SLC22A5, KLK4, KDM1B, TNFSF12-TNFSF13, NKX2-1, H2AC14, ZW10, RSPO3, FAM234B, RYR2, CYRIA, STX12, KRT9, FOXP4, OLR1, CYP1B1, HELZ2, TP53INP1, ENC1, ZDHHC16, IFIT1, AREG, LYPD6, TP53INP2, COL17A1, TMCC2, CCDC159, ZNF765, BICD2, OSBPL5, EDN2, AIM2, PLAAT2, SMIM19, DAZAP2, CRB1, NTRK1, STMN3, ELFN2, PCNX3, FLRT3, MAMSTR, MOG, DLK2, ZNF845, ZFP92, BATF2, FCGBP
